Paper: PMC9119532
Source: Rummagene, which extracts columns of genes from supplementary tables. Genes are given as human symbols even where the study used another organism, and not in the table's order.

Column: ppat.1010494.s007.xlsx-S2_Table-Unnamed_1
Caption: groups after adjusting for the potential confounders age and time engaged in sex work (**S2 Table**)  All differentially expressed genes (FDR adjusted p<0.05) between the DMPA and control group.(XLSX)  Click here for additional data file
Genes (2205): MFSD11 SLC30A9 FAM107A CYP26B1 MINDY3 CD300LG SGPP2 IL34 GAB3 ABHD6 TEF BAIAP2L1 VCAN SLC16A14 MLKL TMEM53 PTPRE GORASP1 GSDMA CYSTM1 STX7 SPINDOC IWS1 SGK3 PAQR5 SPTSSB XIAP LCE2C OLFML2A ATP6V1B2 CYB561 LRRC4 TIGD2 RASAL3 CLIC5 FAM53C BACH2 DSC1 KCTD17 DLX5 ZBTB2 NAGA BDNF FBXL17 ELOVL7 WRNIP1 TMPRSS11D ADAM19 DBI TRAF4 RNF185 BORCS6 PHYKPL CLDN4 SPTBN5 NOL6 MAP4K5 CYP2R1 DYNC1LI1 MDFIC ENC1 PLAAT1 COL5A2 CYP39A1 TMEM156 LHFPL2 KIAA0753 SOX6 VSIG4 PLCB2 PPP2R2D GZMH PORCN IL38 KRT16 NPTN RAB15 NIPAL1 IL4R SETD7 SAMHD1 ZNF764 PGLYRP3 LCE2D EDNRA PTPRC KRT2 SLA LAPTM4A GJB2 SFT2D2 UFSP2 TMEM178B NAV1 ADNP ARHGAP8 LRRC28 SLC2A4RG VCL KCNC4 EI24 GPD1L EMSY NUDT8 RORC SULT1E1 NCOA3 EAF1 RASGRP1 DGKD DSG1 DSG2 DEF8 SRSF4 ARHGAP9 CA4 STS RETREG1 FRAS1 SIRAL1 VOPP1 NUP188 BAMBI KRT1 KPRP TBC1D20 DLG3 INSIG2 PCDHB6 POU3F1 BACE2 CITED2 SEPTIN6 ZNF57 TPRG1L LAG3 HILPDA RASSF4 CELSR2 SLC35F5 PRR5L CAVIN2 ABCA12 NEDD8 PIR PLXNA2 PLS3 PLA2G4D SLC7A7 EGFL6 TRIB1 TTLL7 SPOCK1 ZNF28 CCSER2 ANXA11 ESYT3 ARHGAP30 SPINK5 CKB TMUB2 TMPRSS4 RNASE6 FMOD DDX19B PLA2G12A TG ABCD3 TPST1 PITHD1 TMEM79 SMIM3 GMIP GPR183 GGPS1 UBE2E2 CCDC60 ZNF347 CNKSR1 ACP3 SKP1 GID4 SPTLC3 ARHGEF2 STRIP2 APOBEC3C ADK RASGEF1B CD300LB ARHGEF28 RAMP3 ZNF317 TLR7 PALMD PAPSS2 SHMT1 ADAMTSL4 TOMM40L ENTPD6 KCNMB2 CYBB XCL2 NLE1 USP46 ADGRF1 UBE2E3 ANKRD22 CLVS1 DNASE1L1 CA13 TMPRSS2 EXPH5 HAVCR2 UNK GREB1 VEPH1 OSBP2 CD14 GIT1 ZNF425 CDK5R1 ALDH1A2 PHLDB2 BEND7 CEACAM6 LASP1 STARD10 FOXP4 ATP6V0A1 SPACA9 SORBS3 KRT19 FBXO48 MESP1 C1orf198 CCNQ ZNF681 COL6A6 SLC31A2 ATP1A1 OASL NFIL3 EMC2 EVA1C TMSB4X AOAH ZNF699 GABRP POU2AF3 FHAD1 NOL3 PGR LTBP1 MAN2A2 COL3A1 MKNK2 WDR55 IL17RB PMM1 CDS1 EFHD2 DENND1C CXCL17 WDR41 OTUB1 ABCC10 AMFR SERPINB7 SYTL3 EVI2B SDS CLDN17 PGLYRP4 KLRD1 CASP3 KCNIP4 SIGIRR BMP8A CPXM2 POLE EIF3H STON1 SLC15A2 EPB41L4B DYRK2 DAPL1 GFRA2 MOSPD3 NMU SLFN13 SAMTOR CD74 GSAP LIPE MICAL1 PTGER3 NAA80 NUP62CL LCE3E CLMN ARAP3 HTR3B CTNND1 AKR1C3 CAPN1 KIAA1671 ATP10B SLC19A2 FADS6 CHKA A4GALT MSX2 FBXO34 ADH7 MAPK7 RGS17 LRRC58 GGH P2RY6 FCN3 CBX2 PARVG MTCL1 ING2 SLC45A4 XPO6 DYNLT3 NUP98 METTL8 FAM3C SYNC WNT9A BCAR1 PSMD2 COMP AGPAT4 CENPW MAP4K1 TMEM132A LRRN1 MEGF9 KRT14 BEX3 KLC3 FREM2 PABPC4 B3GNT5 CERT1 PCP4L1 CHMP4C AMOTL2 ASB6 RASSF9 ANKRD46 PTK2B CYP2C18 AGPS ATXN2 ACADS LCE5A PSCA CREBL2 CBR3 PLEKHA6 ACADM SPI1 MAOB BCAR3 ANKRD37 GDPD3 RAET1E DIAPH2 IDE CBX6 KLHDC8A LYRM1 CPSF6 CD7 KIF13A ZYX CTSC HK1 PCYOX1 MRPS10 ELF3 ZC3H7B KRTCAP3 PFKFB2 BHLHA15 TNS4 ACAP3 COG7 KRT10 IRF8 TMEM65 FAM204A ZNF410 PXDC1 PIK3CD NSUN7 SEPTIN8 MORC2 ARGLU1 SACK1G ADGRE5 RELB SPIN4 ITPR2 C1orf162 ISM1 PSEN2 CGAS GPR15LG NR2C2AP TAB2 HSBP1L1 CYP4X1 CNTN3 BAG3 FAM13C TRPV3 ISOC1 ADIPOR2 ALDH3A2 ZNF655 GLCE SNCAIP RNF11 ZNF468 NMI GGT1 EFNA5 NKG7 KRT76 AIM2 SLC25A45 GALNT15 NHSL3 FFAR2 UPF3B SFSWAP DSE PKP2 SPATA2 ODF2 ADA2 SCMH1 FAM177A1 FBXO45 RHOH NEBL LPGAT1 FGL2 CD53 RBP7 CERS4 GGA2 PLEKHA5 PIM1 CD8A ERCC8 CRTC1 ITGA4 MICU2 DMAC2L HLF ARHGAP23 PDGFRA IL1B C2CD2L ARID5A NT5DC2 INTS14 EYA2 HES1 ORC2 ARHGEF4 TRH ITGA6 IGFBP3 CNKSR2 SPRR2D CORO1A INSYN1 USP32 HPS5 CD84 ZNF761 RNF213 ARHGEF16 RAI1 IRAG2 SNAI3 TYROBP TRIM56 RFPL1 EPB41L1 BNIP3L CMIP PATZ1 TUFT1 TNNT2 DGKA LIPK OVOL1 SMCR8 CCN5 PITPNM2 HBS1L MCF2L2 PDE6A NIPAL4 HOMEZ TRIM14 SESN1 IL20RB MAP1S KCTD4 OTOP3 IL18 CXCL16 DCAF1 VGLL3 TSLIG1 HMGA1 PLAAT4 ITGA3 RHBDL3 CAPNS2 ZNF519 ZSCAN31 WDR1 HCFC1 RNF20 ANKDD1B CLEC5A CIAPIN1 MCEE MTFP1 PERP ELF5 MEGF10 KCNIP2 RDH10 ELK3 MAP2 AGT TTC21A ATOH8 KCNS2 AKT1 GJB6 LTA4H CEACAM19 COL8A2 DNAJB2 BMAL1 ZDHHC6 KRT15 EXOC7 NFKB1 ZNF439 ADAM8 SLITRK6 LAPTM5 ANKRD35 INCENP NFE2L2 SETD1B DIPK2A ULK1 CH25H ARRB2 DPP4 CTNNBIP1 HTR2C XRN2 SLC6A9 ESYT1 CTNNA1 S100A12 C1QA POLDIP3 BMP3 BID GAB2 ASAP3 SNX20 THAP8 EHD4 SMC6 MTMR11 UBA5 SYT12 ZC4H2 PPIF LYPD6 LSR CDKN2A GHITM TRAPPC14 XYLT1 TBC1D2 EDARADD PLEKHG3 FAIM2 IBA57 PXN GLTP RPS6KA1 FAM241A FAM220A LITAF AKR1C2 SLC1A4 MSRB1 COL5A1 UST C9orf85 SATB1 ECSIT STOM CHP2 SOX2 COL17A1 ZYG11A SPR F11R CHERP NIT2 SBSN GPR34 SRRM1 TLR10 RPS6KB2 FKRP ITPRIPL2 TMEM107 ABCA9 CTNNB1 ADORA2B CADPS GSTA4 PTPRS KCNF1 COBL BLVRA PIGN SCARB1 POLR3G CAT WNT10B FCER1G TMEM102 CPNE2 SPRR4 SLC2A13 CA5B SEPTIN7 UGDH KIF21B MAFB NATD1 PUS1 TMEM201 CCDC9B KRT9 ASCL1 SLURP1 RXRG HPSE PLAC8 GLRX HNRNPLL GPRC5A MAF PNKP CYP27C1 KLRC2 ASF1B TRIM6 NGFR DAAM1 PLEKHF1 SULF2 SP2 SH3GL3 ACAA2 C1orf210 AKTIP HNMT ARV1 DLX3 PHF1 NOM1 PEBP1 NTN1 BACE1 GINM1 NRP2 C1orf174 NEIL2 IRF1 URB1 MARK2 PHF12 CREG2 SDR9C7 FSCN1 SRPK1 NLRP3 THBS1 HROB MESP2 BTBD10 NSD2 CAPS2 CX3CR1 UACA SMPD3 AP2M1 TMEM238L SPINK8 PIK3R5 NANOS1 M6PR ADAM9 CD177 CEACAM5 COX6B2 TMEM229B AMPD3 USP53 FAM110C PTGDS TMEM125 MME TRNP1 CYTH4 CELF1 FANCA H2AC25 SLC10A3 PVR SPECC1 PLA2G4B MMP13 ENOX1 TUBB2B TENT5B VAT1 ZHX2 RBCK1 ABCA13 FXYD5 SMARCAL1 CALHM6 STRA6 CD46 DACT1 PCSK5 MRPL49 MGAT1 SNX11 TCEAL9 DUOXA1 STC2 RHOQ NLRX1 LRRC20 LRG1 COL21A1 SNX3 LRRC25 ATL2 NEMF SNX14 TFEB GPR18 TOX2 SLC16A2 MAT2A TEP1 FBXO36 RNF167 SHROOM1 GSR MEST INPP5D TMEM64 FBXO42 SLC27A2 ADPGK ZNF770 AP1AR DOCK2 AGO4 TEAD3 RIMS3 SPRYD7 VASP EGLN3 GABARAPL2 SH3BP4 DGKG ITGB1 KCNAB1 LYPLA2 FMNL1 SMPD2 SAMD3 SLC38A3 GALNT14 P2RY2 SDCBP RAB38 ITGB2 FAHD1 MPEG1 GJB4 ELOVL4 PRPSAP2 TTC39C FGF7 NEB SMG9 CLEC4F DIO2 IDH1 GAB1 IL15 STN1 CD37 FKBP9 ADGRE2 NEFM SSBP4 CHI3L1 GFI1 YARS2 ATF4 MID1IP1 SLC35D2 RBM14-RBM4 FAM174A TMTC1 NUDT5 WNT16 ABTB2 PLA2R1 ZDHHC21 ARSI KIAA0930 ITK IL2RG SDR16C5 GZMA PMAIP1 CCPG1 RNLS SRGN TBXAS1 FLRT1 CDA PRSS53 ALOX5AP GNAL FLT3LG HIVEP3 GRIK1 ITPRIPL1 P2RY13 NCALD FAM25A HOXA5 PKP1 OXCT1 ACP7 CDC42EP4 PPP3R1 CYTH1 ATP6V1A TXNDC17 PGK1 ENTPD7 ZHX3 SLAMF8 SPRR2B BNIPL GRIN3A PRRT4 RNF135 LARS2 CLCA4 CTSB VAV1 FOXL1 DMD C7orf25 TACSTD2 IL10RA NUAK2 CSTPP1 C12orf75 FAM217B TDP2 LCP1 RAB22A KANSL3 CXCL6 CIITA ADORA3 RRAGD BIN3 FER1L6 GNRHR TMEM254 DAB2IP MAB21L3 YAF2 TMEM45A EGR3 WDR47 MTMR10 SOWAHC FBXL3 SYDE2 SOSTDC1 IL27RA UHRF2 CAPN2 KLC4 PNPLA1 SPIB ZBTB42 SHROOM4 RRAS MYO9B CITED4 AKAP5 FPR3 PACSIN2 PRKCD RAB4A GABPB1 CYP4B1 SLC15A3 RORA OLFM2 PITPNM1 FRY IKBKB HSPH1 PER3 BCL3 CMKLR2 LOXL4 CHODL CXCL14 RNF187 IL15RA RDH12 SLC9A1 SLC1A1 DDIT4L HCST PTPN7 APOBR CRYZ CAPN5 TENM2 TMEM35A SULT1C4 PHC2 RNF207 RNF141 RAB5A NCKIPSD AHCY SDC4 KAT7 PTPN9 RAB39B KIAA1549L SOX21 ANO10 CDH17 EPHB6 USP31 CSTA SFRP2 SLC25A19 JPH2 SCYL3 E2F3 ZNF16 SFRP4 GLIPR1 PANK1 DNAJC7 EDN1 SLC5A10 DPYD VIPR1 PHETA1 ATF6B EIF4H TAF1A PRMT9 TRIT1 BTG1 CSTF2T ARRDC2 ST6GAL2 ENSA NECTIN2 HCN2 ADGRG5 RNF4 ARHGAP4 POLR3D RTKN2 CRIPT AMACR PPFIA4 C1QTNF12 TXNRD1 DOK4 SH3GL2 CYP2C19 ID1 NDST3 GABARAPL1 RNF13 AP2S1 FOSL2 SEPTIN1 MGAT2 JUP MBLAC1 ANK2 GAS2L1 QTRT2 UEVLD C11orf71 LRRC8A GJB5 C1QC JMJD7-PLA2G4B MEIS2 TMEM38B MYCL DDX23 RARRES1 EGF GJA1 SLC46A2 SPDL1 HDAC3 IGF1 PEX3 RNF26 IL10 SYBU FBXL16 TIMM8B LCP2 DERL1 JMJD8 FBXO33 PGBD5 LCORL ALOX12 PRDX3 ARF5 HDAC1 PTPRZ1 RTCB DCAF10 MPP7 POGK KAZALD1 DNM3 PDGFB CSF1R FLG WDFY4 CWH43 MFAP3L NSG1 ASPG L2HGDH PGRMC2 EAPP GRM7 EMID1 AADAC ZBTB16 SRRT ACKR3 TMEM109 MYO1F IL36B TOP3A DSP SEC14L2 PLEK2 NOLC1 APOBEC3A HDX PARP1 GRAP2 KCNC1 ME1 LACTB2 DNAJC24 CDK16 AKAP12 LTB4R2 UQCRQ RASAL1 DEGS1 PNMA2 LANCL1 PRMT2IP ORMDL3 BARX2 ARSD CST7 HAS2 ITSN1 C3orf52 USP3 BAZ1A ZNF831 KRT13 CTSS LRSAM1 ELL2 GGCX SNX21 HOXA7 PPM1M VWA3A ACAD10 CXCR3 CNTNAP3 CLCN2 ABRACL RNF180 C11orf91 ARFGAP3 CTTNBP2NL LYPD5 LIMA1 CD300A ZRANB1 HNRNPA0 COQ2 PLEKHF2 DBX2 DUSP6 CDS2 SMCO3 IGSF6 MSR1 MDFI CAPNS1 MGAT4A IDH3A TEX101 RARB HIBADH PHF7 PWWP3B MYO1B TEC FBXO10 ANKLE2 FAHD2B MECP2 GPR132 FNIP2 SLC8B1 SIGLEC10 PDLIM3 RNPEP LMO4 RAB11FIP1 UBE2V2 ITGB6 MED15 SLC37A2 MVP FCRL6 OSGIN1 IL32 ALOXE3 CSF1 SPRR3 KCNMB1 KDM3A ZNF200 SRC CDK2 SMC5 RTN3 PRKCA RTL6 INTS5 TLR2 CYFIP2 PRAM1 DPCD PHKA1 TNIK RIN3 CEBPG NPR1 KLHDC2 MMP12 EVL KRT18 PRF1 CALB1 UBA7 HIGD2A SCFD1 ADM2 COX20 SPRED2 BNIP3 MAP3K11 DSTYK UBA6 GYS2 SH2D1B TMEM106A SPINK7 ALDH1A3 MAGI1 FOXD1 GABRB2 TMEM63A MECOM ADAMTS19 ZFP37 PPFIA3 HNRNPH2 ATG14 TCOF1 WWTR1 HRNR PADI1 FAM43A SIPA1 NTN4 SHF ITGAX RBBP8 GPRIN3 C3AR1 CGNL1 DHRS3 HOMER2 SPRR2A CDH23 PRICKLE4 WHAMM CCDC184 CTTNBP2 NPY1R ITGAL CLDN7 SFRP1 SFMBT2 HAGH IGF2BP2 AMIGO3 PDK1 PPFIA2 GSDMB NUCB2 PRSS27 SUPV3L1 UPF1 ABI3BP NYAP2 PANK3 PPM1G PTGS1 SLC27A6 STXBP5 SLC2A4 GBP6 PLD1 NCKAP1L C1RL TNPO3 SLC29A2 LONRF1 MRTFA TINAGL1 TRERF1 MAOA MON1B FUBP1 ZC3H18 TRIM6-TRIM34 GMPPB SLITRK4 BCAS1 PAK2 YWHAH TLN1 STC1 GADD45G TCERG1L MOB3C OLR1 RAPGEF1 ASF1A ABCG4 JUN TFR2 PXDNL APLF ARHGAP45 ZSWIM4 ATP6V1C2 KCTD20 ISG20L2 KCNK7 AOX1 SCD5 MUC1 PXK ANXA7 IL17RA PLS1 RPSA2 ZNF662 PSTPIP2 MED21 PTEN AGFG1 GNAI1 TRPC6 CYRIB CDC42SE1 FGF11 PHF19 SPRY4 EOMES PLPBP TES FRMPD1 MVK COL27A1 PLA2G4F TMCC2 WFIKKN2 KLK12 SOWAHB SLC8A1 ANKRD40 GPRC5B FABP5 TRIM17 SDC1 PSMB10 PIK3AP1 TMPRSS13 CDC42EP1 MVB12B ABCG1 AFAP1L2 ATP8B4 RIMKLA FAM193A PALB2 NELL2 CNBP ME2 EIF1B CAPN14 ANKRD31 DNAL1 ELAC1 NT5C3A CARD18 RGS20 PHAF1 VPS45 RNF24 GPR37 CDCP1 CCL22 DMKN TSC22D3 SH3D19 EHD3 ELOVL5 ARHGAP21 LGALSL AP1B1 SLC6A15 EDC4 KLHL7 ITGB4 PISD COL1A2 VGLL1 ACTN1 NPM2 SLC30A4 ESRRA NFKBIE EPO F2RL2 PPIL2 COMMD8 P2RY12 CBLN1 MLIP MAP3K5 ARHGEF37 CKLF-CMTM1 NLGN3 ZNF92 SPRYD3 PDZD11 ATP9A ZNF726 PPTC7 RASSF10 SHISA6 SCLT1 PRLR PLEKHO1 ABHD11 S100A2 COL5A3 STX17 LMBR1L BRAF CALML5 RLIG1 TUBGCP2 ACER3 PSMC2 CAMSAP3 NET1 SLC25A28 UMAD1 TTI1 CNP SLC25A23 FZD5 ATP13A3 BTG3 PITPNA IGSF11 SFTPD ANKRD6 DUT ABI3 ARLN GM2A PAIP2 ENDOU PTPN6 ITGA11 FLVCR2 LCLAT1 SCARA3 WNT6 CETN3 DOK2 STAT4 IFNAR2 GAS7 P3H4 GLDN APBB1IP TPD52 SREBF2 CD59 SEMA5A TARP KRABD5 USP43 CASKIN1 PITPNC1 LOX GOT2 MACC1 TLK1 B4GALT5 PTPRA FAM162A FMO4 ING1 PML VSIG8 WDFY2 ATXN2L CD1C IKZF1 BPIFC PCTP C11orf58 SH3PXD2A PIK3CG ACTR10 KCNQ3 SERPINB12 GGT6 SPON1 CTSV CASP9 RCN2 ADCY8 VSIG10L SF1 SLC4A4 FABP12 KMO CXCL1 WAS BOC ARL15 SDHA CLEC4A SLC9A2 MUC15 SHISA5 FERMT3 ITGB7 SLC30A1 SKIDA1 TOB1 PIP5KL1 ZNF385A SORBS2 PPP1R9B DCAF7 CAMK2N1 PRDX6 CAMK1 ALX4 RIMS2 USP28 TBX21 KCTD11 RBM22 AMMECR1L GRINA USP25 TSNAX TCEA1 KLK11 CDK6 TNK1 DGKH TMEM51 CKMT2 SV2B LARGE1 AMMECR1 ZDHHC13 GJB3 SLC35A2 AZI2 GNPDA2 FAM8A1 NOD2 RUNX2 STMN2 DDB2 MUS81 GALNT12 TSPAN1 DYNLL1 ALOX12B MFSD2A DAD1 MPZL3 VIT GP1BB NCEH1 CTNNAL1 CEACAM1 PTPRO PACSIN3 DTX3L HNRNPF ENAH TXNDC11 RANBP9 KAT2B FA2H GRK6 ARHGDIB LDLRAD3 MFN2 MBOAT1 ANXA9 IGFN1 IL22RA1 UNC119 GRP MESD PRTFDC1 ARL5A SH2D1A KCNN4 PEX19 PTAFR GRB7 RGS9 RCAN1 TRIM23 TTLL4 KRT7 KLRC1 UCHL5 MMP24OS C21orf91 SAP30BP TMEM158 PLK5 MMP3 CIB2 SLC5A6 ANXA3 MGST1 ARL6 OAZ2 SLC22A3 FOXA1 RBPMS BTBD3 EML1 APOBEC3B SSH1 CDHR1 KCNRG R3HDM4 STAR RNF34 IRF5 JPT1 CLEC10A FASTKD4 DNASE1L3 LRCH3 PKP3 SLC50A1 ABHD14B LANCL3 SNTB2 MERTK THEM5 COL1A1 SPRR1A FAAH PLAA SMC4 EOGT FOXK2 SMURF1 POU2AF1 MARS2 BTF3L4 SLC2A9 FLG2 MAPK13 ZNF785 KIAA0040 TMEM86A KLC1 SORD PANX2 SYNPO2L WDR53 AK1 ERICH5 ATL1 SAMD9L NEDD4L EPB41 MOSPD2 ARIH2 MS4A6A TNFRSF1A GALNT7 NFKB2 PNLIPRP3 NLRC3 LIPN LNPK NKAIN1 DUSP4 GFOD2 FCGR2A CSTB KLF9 TNFRSF21 TAGAP GPX3 EYA3 S100P LAT2 SMAP1 RGS10 TASL HOXA1 MAPKAPK2 VPS37B EBPL CERS2 SERPINA12 RANBP10 DENND4B SSR3 TMC7 MOCS2 EMC4 DAAM2 ZNF254 TREX2 TIAM1 SMYD3 IL19 MAT1A DCLRE1C MAPKAP1 ACHE TRIM21 EXOC6B EFR3B SLC6A11 DQX1 LIPM XK ZNF768 IL36R ST3GAL1 URGCP MAPK6 SMYD2 SLC22A23 DIRAS1 SLCO2B1 CLASP1 CORO1B ARHGAP44 GATC NCF1 KRT6C WBP1L FAM20C PRKAG2 DUSP18 CD180 HS6ST2 RHCE BRK1 NOXA1 FKBP5 NAP1L3 CYP3A5 ABHD5 PLCG1 SH3BP5 APOBEC3F ANXA2 SMIM14 SPN CD86 MCUR1 TSPAN14 LSM14B LPXN RAD54L SOX9 PTGFRN SERPINB11 PTPN3 SPINK13 TUBG1 SRGAP1 SIDT1 DYNAP MTA3 DPP9 KIF21A LIMCH1 FTSJ1 GDPD2 RNF114 MAFK TMED3 NUDT4 FOXC1 BCO1 IMPA2 PTPRH MGAT5 SASH3 COTL1 ETV6 ALDH9A1 MAP6D1 TUBB2A SEC14L6 CHAC2 SYNJ2 KLHL2 BPNT2 LIPF IFT57 SPRY2 ZNF589 MAPKBP1 TBKBP1 MGLL EFS HASPIN HSD17B10 PGM2L1 ZDHHC7 CLEC11A WFDC12 PREP GALNTL6 NDUFB1 SRSF2 ELF4 ACOT13 CDH3 SLC7A11 MB21D2 ARAF IL2RB MAPK3 HAS3 OLFM4 AIP THY1 SERPINB13 LYPD6B CIB1 ITGA2 RBBP9 DAPK1 BHLHE40 KAT5 ZNF816 DAGLA DHX29 CEP41 HIF3A CKAP4 SAMD9 MSN TPGS2 KLHL18 ZFAND5 EFNA3 WDR91 CAP2 PRDX2 KIF5C TNFRSF19 SOX13 HRH1 ZNF138 NQO1 RAP2A ZNF488 LRP1 MYOZ1 DCUN1D3 XG CRYGS KLF7 HELZ PALD1 KRTDAP ZNF436 PLA2G3 TOM1L1 GNA11 DNAJB6 CEBPA SPRR2E ADGRG3 DDX41 SEMA3F NEFL USH1G PRDX1 GRIN2A PCSK6 LIAS KLB ETV5 AK7 TYRO3 TNFSF11 DIO3 SLC12A8 ZNF287 HDAC7 VDR DLX4 KRT6A ALG14 TMEM35B CIRBP CCL28 MOGS P2RY4 EIF3J PPP2R2C PMVK POF1B TMEM217 C15orf40 OGFR SUSD6 GALNT6 ATP6V0A4 SHISA9 REC8 RUNX1 VSIG2 ARL8A SMAD3 ABCA3 NCOA7 RGS1 MMP10 BCL9L KCTD9 PCMT1 LCE3D RBM3 IRF2BP2 NRG2 CD36 NOS1 ACSL6 TANC1 SCUBE2 PLD4 MUCL1 PEMT YIPF3 KCNK5 BEND3 CNPY3 ZNF346 SEC14L1 XDH TRIM11 KIF1C DSC2 ACP5 PHKB G0S2 PHF8 DENND2B LAMB3 XXYLT1 MLXIP OTULINL PLAT EPB41L4A SIPA1L3 FGFBP1 NUP62 MRPL30 IDH2 FCGR3A MAPK14 KLK14 SCIMP CDV3 SCN4B KDM2B ABCC5 MAP1LC3A RAB3D LCE3A SLC35C1 AFG1L BMF C7orf57 MICAL3 DACT2 ARG2 PRICKLE2 RNF146 HEG1 RNF19B TUBA1B TMEM117 HS3ST1 UTP25 TGFBR3 GPR78 OTUD1 LIMD2 RBM47 RMDN3 CREG1 PFKFB4 HPCAL1 BCL2L11 NOX5 FHL2 KLLN CBX1 LRRC8E GAN ANKRD28 TFAP2C KCP RFFL TNFSF14 PRSS23 DHX34 PTTG1IP MAST4 MMAA ISYNA1 SLC35E1 PC RIPK4 FGR C1QB HCK TNFRSF10A HIGD1A SLC18A2 GAPT TPST2 MFSD1 ARC TNFRSF10B DDX47 ZBED2 CRISP3 VWC2 SLC47A1 GOLPH3 SCOC KRT77 TIPE3 PNN SIGLEC9 PLEKHG6 RAC2 PLEK SNX31 DENND6A CISD2 SEPTIN9 PCDH8 GOLPH3L SMURF2 LCE2B SULT1B1 KANK4 SERINC2 VLDLR SOS2 CACNG4 MUC4 CHD3 ENTPD5 PRSS22 TIFA MXI1 GLIS3 SLC44A1 SPRR2G SH3RF1 CADM4 TMEM52 ZNF587 KIAA1217 BCHE YEATS2 FIBCD1 EIF2AK3 PRSS3 CRYBG3 COMMD1 PLXNC1 SLC16A9 CNIH4 IL36RN NDST1 STMN3 OXSM FAM13B KRT3 FZD7 IRX6 TNNT1 CRAT RBX1 PIEZO2 ADCYAP1 ACER1 ULK3 TM7SF2 DOCK8 GLO1 SLC16A6 PXYLP1 ZNF641 ADTRP RPTN TGM3 TRIB2 PGF FETUB ACSL5 NGEF TMTC3 MAP2K1 OSCP1 PGCKA1 B3GNT4 PDGFA FUT1 ANO8 ITGAM ZNF600 PACRG TJP2 LAMP5 ZNF195 CTBP2 CILP2 SPTAN1 ZNF778 NCKAP5 CARD11 CCNE2 PHF21B TMEM185A RUSC2 CDK19 SEMA3G MYO1G SERPINA5 POLR3B PCMTD1 DUSP10 APLNR GLA TP53I11 POU2F2 FAR1 ACO2 CBARP LRRFIP1 PRKD3 IKZF3 TCAF2 LTB4R HSDL1 EDEM1 KRT32 ARHGAP40 ACAA1 PPP1R16B SLC9A4 MYH9 TXNDC9 COMT CAMKK2 ATOX1 TJP3 PDLIM1 CRYBG2 PRKAB1 TXN CCR5 DCN ANGPT1 LPP JMY BIN2 ZNF416 SCLY PIH1D2 MTAP CYP4F22

Column: ppat.1010494.s016.xlsx-S_Table_11-S11_Table_Proteins_included_in_the_protein-profiling_assay
Caption: 74 proteins in matching CVL samples were analyzed using an antibody-based suspension bead array (**S11**)  Proteins included in the protein-profiling assay.(XLSX)  Click here for additional data file
Genes (72): CTSG SERPINA6 ANXA1 CORO1A STS IFNG DSG3 IL36G MUC5AC CD5L MMP9 ITIH2 ANXA3 SERPING1 CAPNS1 PLAUR TMPRSS11E LSP1 KRT14 LDHA PI3 SPINK5 NCF2 F11R CFH SERPINA1 BCAP31 MUC16 MMP8 MIF DEFA5 KRT5 KRT13 CAPN14 TXNDC17 LRG1 COL1A2 MSN FLNA S100P S100A2 ELANE DMKN LGMN SERPINB1 KRT1 CXCL10 SERPINB5 SERPINA3 CRNN DSC2 CSTA FGA S100A6 SPRR3 S100A12 KRT4 KRT18 MYH9 GPX3 CAPN1 RPTN C4BPA AHSG LYZ DSG1 PKP1 KNG1 CSTB TACSTD2 KLK11 SERPINB7
